Gene lists read by software from the paper's tables and supplementary files (Rummagene). Names were converted to human gene symbols, whatever the organism studied; row order is not kept.

Genes (48): PRKCD, F2, TNFSF9, NKX2-1, POLB, MUC1, TLR3, KRAS, C5, ANGPT1, ERBB2, SOST, ALKBH1, CYTH1, MSC, SERPINE1, CTSG, IL23R, IL17A, RELA, CTNNB1, ERBB3, ANGPT2, PRNP, AGER, F9, HNRNPA1, VEGFA, ELANE, RBP4, TGFBR3, KCNIP3, PLN, CD4, CTSE, RAD51, CD44, OSM, CXCL10, EIF2AK2, IL17RA, RNASEH1, EGFR, F10, PLA2G2A, CRP, SATB1, ANG
Column: 12859_2020_3574_MOESM1_ESM.xlsx-Supplementary_Table_S4-Unnamed_2
Caption: Accuracy and AUC of our model reaches 0.806 and 0.87**1**  Additional file 1: Supplementary Table S1. The feature importance scores of the top protein features of the model. Supplementary Table S2. The feature importance scores of the top aptamer features of the model. Supplementary Table S3. The information of aptamers. Supplementary Table S4. The information of proteins. Supplementary Table S5. The datasets of protein-aptamer interactions prediction. Supplementary Table S6. The performance comparison before and after removing redundancy of the dataset. Supplementary Table S7. The datasets for predicting aptamers. Supplementary Table S8. Performance comparison between using adaboost alone and using adaboost and random forest in combination. Supplementary Table S9. Comparison of prediction performance of different machine learning algorithms for predicting protein-aptamer interactions

Paper: PMC7285591
